Paper: PMC10103478
Gene lists read by software from the paper's tables and supplementary files (Rummagene). Names were converted to human gene symbols, whatever the organism studied; row order is not kept.

Column: 13073_2023_1177_MOESM2_ESM.xlsx-Table_S2-Unnamed_3
Caption: The Sweden Cancerome Analysis Network – Breast (SCAN-B) initiative [**2**]  Additional file 2: Supplementary tables. Table S1. Clinicopathological characteristics of patients and tumors in SCAN-B divided by screening subpopulation and relevant clinical subgroups/PAM50 molecular subtypes. Table S2. Genes included in the original two signatures and whether they were used for calculating the in silico rank scores in our work. Table S3. Differentially expressed genes between screening subpopulations by clinical subgroups and PAM50 molecular subtypes. Table S4. Significant pathways overrepresented in up- and downregulated genes found in screened TNBC patients compared to non-screened. Table S5. Estimated cell fraction and enrichment score mean and standard deviation divided by clinical subgroups and PAM50 molecular subtypes. Table S6. Top 10 genes with most expressed somatic variants per clinical subgroup and their distribution in patients with regards to screening status and presence of somatic variants. Table S7. List of PGVs and VUS identified in 900 SCAN-B patients screened for germline variants. Table S8. Clinicopathological characteristics of patients with and without PGVs. Table S9. Differentially expressed genes between patients with and without PGVs divided by clinical subgroups and PAM50 molecular subtypes. Table S10. Significant pathways overrepresented in up- and downregulated genes found in ER+/HER2− patients with PGVs when compared to those without variants. Table S11. Estimated cell fraction and enrichment score mean and standard deviation by PGV status of patients divided by clinical subgroups and PAM50 molecular subtypes. Table S12. Top 10 genes with most expressed somatic variants within patients tested for germline variants in three specific genes and their distribution in patients with regards to presence of somatic variants and PGVs. Table S13. All SCAN-B patients used in this study, screening status, for which of the 11 genes analyzed a patient was tested, and whether any PGV was found
Genes (136): LCK HDGF H2AX GPR171 CCNB2 CD69 CD37 AURKA PCNA TRAF3IP3 LAMP3 HLA-DRA IRAG2 RAD21 RNASEH2A TTK CDC20 UBE2C ZWINT GPI NXT1 TRIP13 CD247 C1QA CKS2 GZMA CEP55 TGIF2 FEN1 RNASE6 OIP5 C1QB MNDA LYZ ASF1B NEK2 CCR7 GPR18 PTTG1 LSM4 CDC6 ACTL6A PTPRC KIF20A CLEC4A NCOR2 FOXM1 GZMH CST7 MCM10 CTSC ACAP1 ADAMDEC1 CMAS CD2 CD27 MTCH2 H2AZ1 CD8A CD52 ICOS RRM2 EZH2 NUP205 KLRK1 KIF4A IFI44L CCNB1 DHCR7 AURKB IL7R HLA-DOB RAD51AP1 TPX2 SAMSN1 SRSF2 CCL19 MX1 CXCL10 POU2AF1 MCM2 ATAD2 NKG7 MAD2L1 CD3G MS4A4A TAP1 ECT2 CXCL9 PBK DKC1 SH2D1A CCL5 NDUFAB1 LTB ISG15 CORO1A GNLY BIRC3 MCM7 IDO1 OAS1 RRM1 MELK IFI30 NCAPH GBP1 ARHGAP25 RFC4 CCT5 DOCK2 GIMAP4 ELAVL1 STAT1 PTPRCAP UNG CD38 MSH6 SELL CTPS1 ESPL1 TOP2A GZMK CDC45 IFIT1 CDCA8 NCAPG2 PRC1 CKAP5 CDCA3 IFI27 GZMB CTSS CXCL11 CD3D RAC2

Column: 13073_2023_1177_MOESM2_ESM.xlsx-Table_S2-Unnamed_5
Genes (143): MTCH2 TRAF3IP3 CORO1A NCAPD2 TPX2 LSM4 CCNB1 ELAVL1 SAMSN1 MCM7 CD247 ZWILCH RNASEH2A GPR171 ASF1B TTK ARHGAP25 CCNB2 TOP2A RAD51AP1 AURKA CST7 KIF20A ECT2 CXCL9 CTSC ICOS EZH2 SH2D1A AURKB DOCK2 CD2 CCT5 TRIP13 CXCL10 CKS2 LCK PBK GBP1 UNG RRM1 MX1 NEK2 RAC2 UBE2C IDO1 MCM10 GNLY LYZ NXT1 ACAP1 IFI27 GNPDA1 CLEC4A GIMAP4 NKG7 MAD2L1 CTPS1 GPR18 LTB CCL5 IFIT1 KIF4A NEMP1 CD3D FOXM1 CDC6 DKC1 ISG15 RFC4 KLRK1 H2AX GZMB IFI44L CD3G CD38 CD8A C1QA CD69 ESPL1 MCM2 PRC1 CXCL11 BIRC3 RRM2 OAS1 MS4A4A CD37 LAMP3 ACTL6A SELL HDGF C1QB GZMA CKAP5 HLA-DOB OIP5 ATAD2 IRAG2 CDCA8 SEC14L2 POLD1 PTPRCAP TAP1 NDUFAB1 MNDA ZWINT CD27 DHCR7 IL7R MELK CCR7 CMAS GZMK CDCA3 H2AZ1 FEN1 CD52 CDK1 POU2AF1 CTSS MSH6 HLA-DRA RNASE6 RAD21 PCNA NUP205 PTTG1 NCAPG2 NCOR2 GZMH IFI30 NCAPH GPI CEP55 CDC45 TGIF2 ADAMDEC1 SRSF2 CCL19 PTPRC CDC20 STAT1

Column: 13073_2023_1177_MOESM2_ESM.xlsx-Table_S2-Unnamed_7
Genes (142): CDCA3 CTSC STAT1 CTSS HLA-DRA CD27 IFI44L RNASEH2A GNLY POLD1 MSH6 CMAS MTCH2 IDO1 CD247 CCNB1 IFI30 MAD2L1 NCAPG2 AURKB ICOS ESPL1 SRSF2 TAP1 RRM2 C1QB FEN1 MCM7 CD38 IFIT1 CCL19 GPR171 MS4A4A RAD51AP1 AURKA H2AX GBP1 CORO1A HDGF PBK CCT5 GZMH ZWINT CKS2 OAS1 ASF1B CDCA8 RRM1 GNPDA1 LSM4 CDC20 CTPS1 CD3G C1QA ZWILCH CDC45 TTK CKAP5 CXCL11 MNDA KIF20A CCL5 CD2 CCR7 DKC1 CLEC4A EZH2 BIRC3 NKG7 GZMB ARHGAP25 ISG15 NCAPD2 ACTL6A LTB TOP2A SAMSN1 MCM2 LYZ CXCL10 DOCK2 KIF4A GPI CDC6 RAD21 CD3D UNG ATAD2 ACAP1 IL7R UBE2C GZMA RFC4 TRAF3IP3 GPR18 NCAPH CXCL9 PRC1 IFI27 POU2AF1 CDK1 LCK RNASE6 TRIP13 KLRK1 PCNA TGIF2 IRAG2 RAC2 FOXM1 GIMAP4 CST7 ECT2 CEP55 NDUFAB1 ELAVL1 OIP5 GZMK SH2D1A SELL CD8A ADAMDEC1 MX1 LAMP3 CCNB2 CD52 PTPRCAP NXT1 PTTG1 CD37 CD69 MELK MCM10 SEC14L2 H2AZ1 NEK2 HLA-DOB NUP205 PTPRC NEMP1 DHCR7 TPX2

Column: 13073_2023_1177_MOESM2_ESM.xlsx-Table_S6-Unnamed_1
Genes (25): ARHGAP35 PTEN CREBBP MAP3K1 PIK3CA ARID1A GOLGA3 RNF213 GOLGB1 ATXN1L CDH1 IGF1R TBX3 FOXA1 CDK12 ERBB2 KMT2C MACF1 LPP TP53 GATA3 AKT1 HIPK2 HDLBP CEP350

Column: 13073_2023_1177_MOESM2_ESM.xlsx-Table_S7-Unnamed_0
Genes (8): BRCA1 ATM PALB2 RAD51C BRCA2 CHEK2 CDH1 BARD1

Column: 13073_2023_1177_MOESM2_ESM.xlsx-Table_S9-Unnamed_2
Genes (1806): NLRC3 ZNF441 PARVG PSMC3IP UBE2S LRRC25 SIGLEC10 SSR4 CTRL ASPSCR1 IFNL2 ISG20 RANBP3L DOCK1 CENPU PSAT1 GPBAR1 STK10 NFIA SLC39A4 FIGNL1 DCAF13 RCCD1 ANKRD22 FOXK2 DDX19B PSRC1 LARP1 CRABP2 SF3B2 PRC1 ILRUN KCNA3 TIMM17A CD3D CYB5D1 GPC2 TMEM107 SNX10 GNG12 ORC1 LAT DTL MCOLN2 TC2N RNF114 PHF19 KIAA0319 CHCHD6 SETD9 DLGAP5 OGFR CHMP1A TTC8 EOMES ACOD1 APH1B RUNX3 GBP1 CLEC6A BAX HSPB9 LTB NOP56 IFI35 ZBTB4 RPL38 ZFAND2A CD52 TMEM140 FCHO1 PIBF1 IRF1 C1QC CTSC RNF213 MYBL1 GNB1L C1QB POMT2 DYNLRB1 CT45A1 CIITA CDKN2D SEPTIN9 RHBDF2 LAGE3 CD300A IL12RB1 ATAD2 APOC1 ELOVL1 PTPRCAP NKG7 SHQ1 CD274 NCR3 C1QA IRAK1 CENPX LYSMD2 SH3BGRL3 IDO1 DNAJC5B SLC25A19 PRPF31 SH3RF2 RABEP1 DNTTIP1 TMEM179 DHCR7 CDX1 SLC25A32 AKAP11 CD28 BRI3 TP53RK ART4 NOP58 MTUS1 SLC25A1 CKAP2L LRRC45 CD3E MRM2 SPC24 JRK RNF225 PCNA RECQL5 PASK MMGT1 NSDHL PRB2 PTPN7 ZNF683 ATXN7L3 KLHL34 CX3CR1 TENT4A HDGF C6orf136 KIR3DL1 SPATA4 IRF3 TXNRD1 PSMA2 BST2 NAV3 RPS6KA5 RARRES1 TMIGD2 RGL4 VCP EIF4A3 RAB8A SNRPD1 GTSF1L SLAMF6 STAT4 ETFBKMT MALSU1 DPM1 AGTPBP1 CIAO2B ABTB2 CCDC59 NMNAT1 PTGR2 PPP3R1 IFT46 LMNB2 UBD FNDC5 NCF4 ME2 EME1 ACOT11 FLNB TIMCC FANCA CFAP20 MRPS7 XPNPEP1 PSMD7 PTRH2 MND1 RSPO4 ENOX1 MSH3 RNASEH1 TMEM81 EPSTI1 IER5L ANKRD30A KIF14 SPATA7 ZBED2 GZMK DNAJC7 WDR93 SYNC APOE DVL3 WDR62 RELA TOP1MT PLK1 EIF2AK4 A2ML1 FXYD2 B3GNT7 SPIC BOLA3 ME1 MYBL2 MTHFD2 AIF1L KCNJ10 TACC3 TUBG1 CENPE CKLF EBP GPR35 SNX1 PANX2 CD300LF EMD LAIR2 QRICH2 PLCXD1 GGA3 SEC61A2 PARPBP FCGRT NEDD8 SHMT2 GLT8D1 LILRA5 KIF20A RC3H2 RENBP FAM161B CT45A5 WNT3A MRPL58 DERL1 SLAMF7 SPMIP9 DDA1 WDR77 YWHAZ HLA-DRB1 CANT1 CDT1 IFNL1 CST7 FLVCR2 ANKRD45 FATE1 RRM2 TOP2A CCDC149 ITK S100A9 C18orf54 ARHGAP27 SIGLEC12 EWSR1 TBC1D10C FGD2 SRGN UCKL1 RAD54L DOK2 SPANXD BTC NXT1 PDCL3 TIFAB C8orf76 APOBEC3G PATL1 BOP1 CYP4X1 ZNF436 TSPAN33 IGLL5 SLA2 CCDC43 PRR20E SLAMF8 TMEM176A CTSH FYCO1 AIM2 CYTH1 OR5H1 TEX55 FBXL13 RASSF4 SLC5A6 LSM2 SLC25A39 CCDC7 COX6A1 GFI1 BAK1 RNASEH2A ENGASE FOXD4L6 CDC25B MYO19 HLA-DMB SPACA4 REEP6 LMNB1 MEI1 HIGD2A MSANTD3 LCP2 UBE2M UQCRH GZMA PSMA7 SUSD6 PSMD12 TROAP IFNL4 CYRIB MMP1 RTL8A DNMT3A TAP1 EMC9 TEPSIN SRC TOX2 NUDT12 CCNE2 C2 NR2C2 CD247 ZNF695 CDC20 UBE2O NR2F6 SLC30A3 EXOSC4 HCCS SUV39H1 TCP11L1 WSB2 CTSL CCNJ HGS CORO1A SIT1 SCIMP TNNI1 AUP1 C16orf54 CCDC122 EVI2B LRIG1 LIN28B SELL MPHOSPH9 TIGIT TAGAP SIX1 MTERF3 WARS1 MYO6 NDUFB1 CRLF3 BCDIN3D SPTLC2 LAPTM4B ABI3 RTF2 CD163 C11orf21 DYNC2H1 MIXL1 TNFRSF1B PLA2G7 SCUBE2 DUS1L SLC17A9 GNGT2 POU4F1 HROB PSIP1 SLC25A5 P2RY6 KLRD1 FCMR CCT5 SNX8 KIAA1549 CD2 APOBEC3A GID8 C3orf18 MVB12B SLC26A11 TLR8 CD27 NCOA3 SEMA7A MCM5 CIAO1 PDSS1 LLGL2 DSN1 UNG MANSC1 BBS4 SRSF7 DEF6 RUMY4 SLC68A1 NHERF1 CARMIL2 CACNG7 IQGAP3 CCT6A IMPA1 NCF1 IL18RAP CCNB2 ORC6 CPAP DHDH IL21 MX1 CACNB1 IGSF6 SPN PIM2 CCR5 NOL11 RELT FMNL1 HAPLN3 SLC2A1 PJA2 TOMM5 TYMP HSD17B14 PARP10 PPP1R18 HLA-DQA2 ASCC2 FMOD VWA2 PWP2 TOMM40 ECI2 FAM91A1 SNRPF CCDC110 TMEM176B MDK EIF3E STX11 STARD3 EMC8 BUB1 NLRP9 NSMCE2 GPR132 RACGAP1 PPARD EIF2S2 HK3 GRAMD1B DUSP4 IL12B ZBTB44 ZNF770 RTEL1 TH CXCR5 LAPTM5 CATSPERT TBX21 POLR1A XIRP1 LRRC59 PPM1G DDX24 CCT2 FAM32A FAM78A AGO2 IGF2BP2 NIP7 TMEM51 LTA MYO1G IDH3A GPS1 ARPC4 POLR2K IL12RB2 PRKCQ TET3 GBP5 RAB29 PDXP MPO FTL RNASE4 GAS2L3 GTF2E1 LIME1 PNPT1 ECE2 PSMB4 TNKS KLHDC7B ABCD1 CCDC88B MTBP TCF19 OAS3 DONSON ATP5F1C GASK1A PFN1 UBE2L3 ZNF429 ELMO2 GRK2 GRK6 PRPSAP1 PEG10 ATP5F1E AGAP2 COX8A ZNF316 SH2D1A ACAP1 IGFLR1 KLRK1 USP18 AMZ2 PLK4 NHLRC4 DEF8 WAS ABAT FYB1 SCRIB PLEKHO1 STYXL2 STARD13 CSAG1 PSMA4 GTPBP2 ATP6V0A4 EXO1 GNA13 DUSP2 DEPDC1B DKC1 POLR2I CENPN TIMELESS SLC15A1 IL15RA SLC52A2 CYP4V2 SPANXB1 LMBR1L CEP152 ITGB2 RIPPLY3 ART3 IFIT3 ALKBH1 HSPA8 LRP8 ATOX1 NT5C IPO9 LANCL3 CENPO CBX2 LRGUK ZNF491 EFCAB11 HASPIN TUBB RASAL3 TSPYL5 NARF MKRN3 MAFG PACC1 ANAPC11 STAG3 ITGA2B EIF6 MRPL13 DRAP1 TEX15 KIF11 SLC1A3 UBALD2 ZNF836 SPC25 GALT PSMA6 ANKRD34B ADGRE5 NR2C2AP PSME1 MAGOH ZC3H14 MX2 CD7 RMC1 PSMC4 CIPC PPP2R3B ERV3-1 F8A3 CDCA7 USP36 PFDN2 ANP32B SSRP1 SACK1A RAB35 ZHX1-C8orf76 YBX1 RAE1 GNMT HERC5 SPATC1 ZNF280B PPIA IMPA2 THUMPD1 GINS2 HCK SKP2 PDE6G RAD21 C13orf46 RAD50 ZNF410 CACNA1D E2F4 RPL30 SQLE DPPA4 SNRPC FCRL2 KIF21B SLC35B1 CCDC167 TTBK1 FRY KCND3 SIRPG NDC80 PPP6R1 SSTR3 LDHB DRAM1 CTSA RANBP1 IKZF3 ANKRD7 SF3B3 LGMN ATP5PD RAB5IF GJD3 ZNF610 CD48 TEKT3 SOWAHD FASLG HSF1 PSMB9 IFI30 TCOF1 KLRC1 CYBA WDR31 ACTR8 PILRA KIFC1 PRMT1 CD40 SNRPA1 PLA2R1 NOP16 ADAM8 CLRN2 PSME2 IL20 STAP1 BABAM1 MORC1 JAK3 SETBP1 AIP ZFP2 CSTF1 CKS1B HLA-E GBP6 TATDN1 SPTAN1 PVRIG BIN2 TMEM225B MXD3 GPR171 SLC25A53 MTDH RCBTB1 IL10RA IL32 SLC35G1 CCDC125 IVNS1ABP ZBTB32 G6PD HIRA ZC3H6 PRR27 ZCWPW2 CDC45 SLCO5A1 PARP15 GSTZ1 SEC61B PHB1 SEPTIN1 NRM PRF1 PLCG1 TIGD6 SCML4 RSPH3 UQCC6 PCYT2 POMP TBC1D31 ARRB2 BBOF1 CCNQ RUMY1 RBL1 MAGEA2B STMN1 TGFB3 NEK2 RTL8B PRELID1 COL4A3 NDUFA8 EFCAB6 NMT1 INTS6L CHAF1B SNRPB SEL1L3 SLC17A8 SIRT3 CHMP6 GTPBP4 MRPS17 CCL2 IER5 HDIP1 CD8A UBE2G2 CLIC1 ITGAD KIF3C FCGR3A STON2 SOD1 LIMD2 CLSPN CENPI LGALS3BP LZTFL1 CKS2 CCDC150 GIT1 ZNF425 NR1I2 XPOT FOXN2 ARSD PGAM4 PIF1 TMEM132A CADPS2 TMEM65 HSPE1 TMEM74B E2F2 CENPM GMFG FOXI3 SH3RF1 NECAB1 DNAJA1 RNFT2 GINS1 ESS2 CMC2 MYH6 IFNL3 COX4I1 CDK8 PREB HAMP TICRR SEC14L1 DUSP9 RCE1 DGKZ FBL ARL9 SEL1L GZMH SNX20 ZNF787 POU2F3 IFI27 VCF1 ANKLE1 ARCN1 LCA5L IFNG TMEM150B PCM1 MS4A6A NFAM1 STK26 ARPC5 LAX1 CSAG2 MAGEA1 TECPR2 MCM2 EMILIN2 IFIT1B PPP1R14B ZNF214 BTBD17 ALDH5A1 GATAD2A SLC2A5 CCRL2 CTSV AOC1 ATF7 SLC6A7 CD74 CD72 DLL3 AMZ1 PLEK AZGP1 UROC1 SLC7A8 TNFRSF13C HTR6 GALNT7 CCHCR1 VAMP8 SAMSN1 C16orf89 CWF19L1 RTL4 KRABD5 COQ2 SLC7A7 TMF1 GMPR ENO4 ATAD5 XKR9 OGFOD3 HLA-B HMCES MCC SNF8 PLA2G2D TPD52L2 TEX10 RELL2 GLUD1 HTATIP2 CAMKV ESPL1 DPF1 DNAJC5 WDR35 FCER1G STC2 GLT1D1 PTTG1 PAX5 CCR7 VWA5A BLM CSAG3 KPNA2 CLEC2D DMRT1 CDK5R1 BRIX1 TAF4 GMNN AMER2 FGR HLA-DMA IDH3B TMC6 ZCCHC2 MAGEA6 NUDT1 LILRA4 NAPEPLD PTPMT1 CACNG3 EXOSC9 TRAF1 CYBRD1 IL4I1 POLR3G EPHX2 E2F1 CCR1 DNMT1 DCK VIPAS39 PRELID2 FANCB STAT1 KIF18B SAMD4B LSM14B TSEN54 TIMM50 FERMT3 POLA2 GPSM3 OTOP2 UBE2N FNDC3A TPI1 SCP2D1 CGAS LRR1 TRAF3IP3 SLFN12L HLA-DQA1 RPS6KB2 EFCAB12 CIMIP2C LAIR1 PIH1D2 TLR9 TRPV2 CCDC186 MCOLN1 SOST YRDC TMED10 TAF2 SKA2 ACOT7 ARB2A ENTPD3 LAMP3 CD19 DDIT3 RPRM UPP1 NCR1 TMED8 IL2RA OR4Q3 PHYHD1 DUS2 TRAF4 UCK2 SERPINA11 JMJD6 PLAC8 HAUS8 TRIR RBM38 NOD2 SH2D2A ISG15 RUMY2 RRAGD AATF RYR1 MAN2B1 ATP1B3 SAMHD1 DYSF FAM120B CYCS GRINA COG4 ZNF706 GSTO1 TEX19 TTK SRR DAZAP1 CXCL9 ZNF596 SECTM1 ENY2 SPANXC SAPCD2 WDR74 PDCD5 LSM10 NEK9 OR4X1 PGAM1 TRPS1 ERVV-2 CWF19L2 TNK1 NDFIP1 KPTN CDCA8 GRIN3A RAD23A CCNB1 HR HPSE LDOC1 NR5A1 DRC3 TCHHL1 FUOM NPLOC4 PDCD1 SACK1D DRC2 FSD1 ACR CARD16 IL2RB NPM3 KBTBD3 CCDC137 GIMAP5 CFL1 ST3GAL1 TRIM66 BATF2 TACO1 IRF8 CD37 GPI UQCRHL COX5B SH3BP1 TLX3 DNAJA2 KTI12 IKBKE DHX58 ADISSP SMARCA2 PLA1A VPS26B ARHGDIA TDG COX17 CD8B GM2A MORN1 CASP5 PRELID3A TENT5B OAS1 GOLGA5 TAF11 NEIL3 AURKB IFI6 LILRB4 SLC12A3 LHX1 FEN1 TDO2 SPIB COA4 POLQ SNRPD3 HBP1 CCDC170 TONSL STOML2 H2AZ1 CIP2A LSM6 KCNV1 DCAF7 TMEM63C SLC39A9 HNRNPH3 FTSJ3 MCM10 AVPR1B ALPP SH2D1B RABGGTA ERVV-1 THEMIS2 ISOC1 CCR8 LIN37 POU2AF1 UPK1A NME1 BCL2A1 MRPL12 RPTOR MSI1 UBE2F CXCR3 ICOS TMEM64 PEBP4 GTSE1 GZMM CCL5 KIF18A MELK CD38 NDUFA12 NHP2 SIPA1L1 DENND1C NELFCD TRAT1 SAMD3 ATP6V1C1 PMFBP1 SPOCK2 CDC7 UFD1 LAG3 MPP1 FPR3 SAP30BP NDRG1 EXPH5 C11orf52 MMP12 FN3KRP SASH3 IFI44 RBKS SLC44A1 MYO5C PES1 PSMD11 IRF4 PBX4 NDUFAF8 ATP5MK FBXO36 UBA52 CENPA PNP GMIP SMIM5 FAM135A BTD COQ6 WDR4 GOLGB1 DDX39A TRIP11 INAVA YTHDF1 XAF1 LILRB3 AURKA CHRNA5 IFIH1 DNAH5 CFAP53 UBE2C LY9 S100A8 CHRNA1 ZC3H12D SMIM14 LHX2 CTSS UBL4A CD53 HLA-F POP1 LPAR2 ATG2B CYBC1 CHCHD2 ATOSA HAND1 NAA10 RRP1 PFDN4 CCDC30 IRF5 SP140 JPT1 RAD51AP1 RSAD2 ZC3H13 SLC32A1 GALNT10 CHP1 ALDH6A1 GPR18 RRS1 BCAP31 CDCA5 SLC5A5 CLMN PABPC4 SLC12A5 MRPL37 CLEC7A SLC25A16 NR1H3 FMO5 SPINDOC RAC2 H3-5 SPANXA1 GARIN4 SPANXA2 TTC24 CRY2 ASGR1 PARL HPDL TCN2 IFI44L UHRF1 FNIP1 NPC1 RGS19 SIGLEC5 CCT7 LIPH TRIM47 ADRM1 TAP2 GALNT5 POTEH DHX29 HDHD5 ABCF1 CD96 MRGBP MKI67 CCL8 COL6A5 DSCC1 LOXL3 XCL1 CCL18 HJURP ARL8A PSMB5 GBP7 NPFFR1 PSMD3 DMXL2 CCDC86 ANKRD42 CDK1 SPRED2 IGF2BP3 QSOX2 UBE2T E2F8 FAM219A ASPM BRIP1 IL2RG PDCD6IP PARP14 LILRB1 PIK3R5 LRP2BP NOPCHAP1 MRPL14 MS4A4A SUMO2 TNFSF13B PIR KLHDC3 ULBP2 CD68 DHX38 DENND1A SEPTIN3 CFAP69 RPS21 KLF1 ATXN3 CXCL10 CD5 CA14 RCSD1 S1PR4 CEP131 IL18BP TJP1 SLC41A1 NEO1 MAD2L1 NDUFS5 FOXM1 ST8SIA6 FOXP3 MOAP1 AADAT ADAMDEC1 IFT74 NAT9 MAL RNASEH2C IFIT1 MS4A1 DNAAF8 PA2G4 NKIRAS2 PEDS1 FAM178B NDUFS3 DNAL1 CDKN3 NCF2 TRIP13 SIRT7 BID GABRA3 GARNL3 TMEM87A PDS5B FOXD4L3 NLRC5 FZD9 COLGALT1 DNMT3B PRR11 UQCR10 PDCD2L UBASH3B PHF7 HAUS7 CCNE1 OR4N4 SLC25A3 MRS2 FAM47E ATP6V1F DICER1 ACHE TSPAN32 LAP3 GBP4 KIF2C PTPN1 PSMB7 DDN PSMB3 DEPDC1 HSPD1 ZBTB8A PSMB10 HCST DDAH1 TNIP3 BIRC5 OLIG2 TMEM97 PRDX6 RNASE1 NUP93 IL21R CTPS1 PIK3R6 CHAF1A GNLY PARP12 PSMB2 KAT2A TMEM86B PACSIN1 NTAQ1 LYZ RHEBL1 KIF13B GON7 PLXNA3 TMPO FMR1 STK3 STK4 CMC4 MLX CNGB1 NEK11 AOAH ARMC6 CCL7 SGO1 INCENP ADA GRN ACSL6 POLR2H ABCB6 KARS1 FOXH1 YWHAQ NSD2 EFHB DNAI4 LYAR SMOC2 GAPDH ITGAE PTPRC EIF4E2 PABPN1L RAP2B VPREB3 GZMB ADGRG6 TYMS CTSZ PPIL1 COTL1 IFT38 CARD11 ZNF718 SLBP COG6 ANLN ALYREF SIAE IL13RA1 SLC38A6 KIF1A XCL2 VWA8 CDC25A GABRQ SLC16A3 MED30 LILRB2 TSC22D1 TLCD1 CCSAP FAM50A TTLL4 CXCL11 ACOT4 NCAPH2 CTSW ITGB7 PYDC2 CCDC66 CEBPB EMC2 FANCG PTCRA UBASH3A HNRNPAB TESK1 ARHGAP25 MRPS12 RNF139 METTL23 ALG3 ROMO1 RPIA MTCP1 TUBA1B NEK10 YWHAG PTDSS1 NUDCD1 NUP85 LGALS9 DNM3 PABPC1 VPS35L EXOC7 ZC3H12A WBP2 CNIH2 HMGB2 STIP1 SLC15A3 PSMB8 KIR2DL4 LRFN2 PARVA ZFYVE1 FUT7 MCM3 NOXO1 FASTKD4 SELENOS CDC6 NCAPG DPYSL5 ANKRD13B NUTF2 ETV7 LST1 RECQL4 SORL1 SLC19A1 BEST4 RCOR1 FOXB1 FANCE KIF4B FPR2 ADPRS BCKDHB WIPI2 FEM1C ALKBH6 CEP55 CD6 DIXDC1 CFAP68 ARHGAP30 CSNK1D CD86 HELZ2 CD79A GGH OASL TFAP2E KCTD2 COG3 CCNA2 IL27 CALCB ZSCAN32 P2RY8 COX6B1 RAB33A MAP4K1 MIX23 FGGY TCL1A LSM4 AQP9 TTLL5 PRSS33 ARHGEF12 TYROBP SLC24A1 ARL16 PPP1R36 BTBD7 NEK5 KHK RIDA CCKBR FBXO5 MRPS23 MAP3K21 NFKBID CYC1 EXOSC2 TLK2 SIGLEC7 GASK1B FCRL5 CTU1 MCRIP1 PSMD2 CAPN8 SMIM43 NAGK RIPK2 PSMC3 VAMP5 SLC25A43 MAP2K1 POLR2D KIF4A UBE3C HLA-A RTKN2 ISL2 MAGEA3 ARHGAP32 RFC5 OSBPL2 TUBA1C CXCR6 CCDC146 PITPNC1 SRP68 GJC3 RBIS PYHIN1 NR6A1 CT45A6 SRSF8 EAF2 QTGAL AARS1 ENTPD5 FCGR3B RUMY3 ZNF831 MCM6 PLP2 POLD1 IDH3G DNAJB11 NOSTRIN UTP4 ANKRD39 IL15 NETO2 CENPW TK1 ACOT2 PLCH1 GNAZ EPB41L4A NMU TBCD PRELID3B STXBP5L TPX2 ACTR5 UBXN10 SHCBP1 MRPL38 RAMP1 UNC13D LCK TNF TMEM14B MCM8 NPL JAKMIP1 MMP20 SNRPG ABT1 MATN3 SMPX UBE2L6 UBR7 ICAM3 CD3G ATP5ME PDHA1 ARHGAP35 EIF2B3 SUPT4H1 ALDOC DNAI7 ZBP1 CTNNB1 IRF9 ZFAND4 NCAPH SPAG5 ZAP70 MRPS5 SUV39H2 AQR WDR45B CDC42EP4 EFTUD2 PRICKLE2 NCAPG2 CALHM6 SLC38A12 HNRNPH1 ALPG XK KIAA0825 MRPS15 VPS4A SAMD15 PGAM5 COCH OR5B21 TMC8 APOBEC3H CISD2 IDO2 PIK3AP1 PSMD14 ATP6V1C2 FCRL3 ATP2A3 TMSB10 CBS ZNF843 H2AB1 BLK NELFE MT1H SEMA4D ADAMTS16 SREK1 PGK1 PDCD1LG2 ZNF619 CMPK2 NDUFB9 GDI1 KLHL6 SYK NCBP2L CHN1 PRMT2IP SPTLC3 SRPK2 IVL SEC61G NBAS PATL2 ARMC7 SIGLEC1 DNAJC16 VAC14 CD80 EIF3B BYSL CTLA4 NRDE2 TMPRSS4 PLSCR1 ELF4 PGS1 ARPC5L PAICS MRPL11 RAB42 CRTAM SPDL1 ACAT1 OR5H6 UQCRB CABLES2 TFEC ITGA10 ZG16B SLC2A6 TANGO2 IGLL1 CDCA3 PET117 STARD6 VBP1 MRPS11 SPG11 NOP2 ATP9B TMCC2 PIP GPR37L1 SLC35C1 ZNF844 SLC7A5 ACOT13 E2F5 BIRC7 CD4

Column: 13073_2023_1177_MOESM2_ESM.xlsx-Table_S12-Unnamed_1
Genes (10): MAP3K1 GATA3 CDH1 TP53 PIK3CA PTEN KMT2C MACF1 HELZ TBX3

Column: 13073_2023_Article_1177.nxml--Gene
Caption: resulted in different screening rates for the 11 genes included here (Fig. 5a, Table **3**)  PGVs found in patients with full genes screened for germline variants, distributed by clinical subgroup and PAM50 molecular subtypeAllBRCA1BRCA2TP53PALB2PTENCDH1RAD51CRAD51DCHEK2ATMBARD1All genes
Genes (11): BRCA1 CDH1 PALB2 PTEN RAD51C TP53 BARD1 BRCA2 ATM RAD51D CHEK2
